Paper: PMC4654815
Gene lists read by software from the paper's tables and supplementary files (Rummagene). Names were converted to human gene symbols, whatever the organism studied; row order is not kept.

Column: 12890_2015_Article_142.nxml--Gene
Caption: gene pattern feature, we applied two additional distinct approaches to the analytic pipeline (Fig. **2**)  List of 118 IPF prognostic predictor genes within the red, black and turquoise gene modulesABCD2GZMKTRIM52C8orf15ITKICOSFHITTSEPANPCDR1OXNAD1IL7RHLA-DQA1TMEM156LOC401397CDK6GCNT4NELL2FLJ33630TRAT1LEF1FCRL3GUSBL2SEPSECSBTLA
Genes (27): ZNF83 IFT80 IL1R2 CEACAM8 SETDB2 ANKRD36B ORC3 WDR36 ZNF100 AHSP TNS1 ZNF141 GIMAP5 CYP4F2 KIF3A ARHGAP5 RHOH DIPK1A ARG1 KCNA3 FOXO3 MOSMO CYP4F3 LCK TC2N C1GALT1 TIA1

Column: 12890_2015_Article_142.nxml--Gene_1
Genes (23): WDR75 PPWD1 TMEM209 MRPL1 SHPRH CCR7 NOP58 RCAN3 GPR18 CCDC141 NUP43 RBM48 CETN3 USP53 NDUFAF4 GPR171 TMEM161B DDX60 ANKRD36 SH2D1A SLC39A10 GPR174 KPNA5

Column: 12890_2015_Article_142.nxml--Gene_2
Genes (28): TRAF5 ALG10B PAQR8 STAT4 INPP4B TXK NBPF10 DPP4 ITGA6 CAMK2D BIRC3 GBP4 CD28 PPM1K RIMOC1 TRMT13 SLAMF6 PRKACB MGAT4A CD96 LMO7 GCSAM ASF1A ABCE1 ZC3H6 S1PR1 CASD1 CAMK4

Column: 12890_2015_Article_142.nxml--Gene_3
Genes (19): NELL2 OXNAD1 THEMIS ABCD2 CDK6 TRAT1 BTLA FHIT ITK LEF1 SEPSECS GCNT4 HLA-DQA1 TRIM52 IL7R GZMK ICOS TMEM156 FCRL3
